Paper: PMC13682057
Gene lists read by software from the paper's tables and supplementary files (Rummagene). Names were converted to human gene symbols, whatever the organism studied; row order is not kept.

Column: mmc7.xlsx-Sheet1-Genes_in_dataset
Genes (20): GADD45A, PTPN12, KRT10, FST, TIPIN, KRT6A, IL1B, TNFRSF10A, GPX2, FUBP1, CSTA, CDKN1A, VDR, MAD2L1, S100A8, PCNA, HSPA8, SPRR3, ALOX12, DLL1
